Source: Rummagene, which extracts columns of genes from supplementary tables. Genes are given as human symbols even where the study used another organism, and not in the table's order.

Genes (8): GAPDH COXFA4 E2F3 PROM1 KCMF1 BDNF FGFRL1 ALDH1A1
Column: JCMM-24-6324.nxml--Primer
Caption: from cells or exosomes was extracted using TRIzol reagent (Invitrogen). The primer sequences for ALDH**1**  Primer sequencesCD133ALDH1NanogSox2BDNFE2F3FGFRL1KCMF1NDUFA4GAPDHmiR‐210‐3pU6

Paper: PMC7294132
